Paper: PMC5311731
Source: Rummagene, which extracts columns of genes from supplementary tables. Genes are given as human symbols even where the study used another organism, and not in the table's order.

Column: 12916_2017_Article_797.nxml--Unnamed_0
Caption: genes after LGCP surgery, and absent for all genes after the LAGB procedure (Table **4**)  Relationship of mitochondrial number to mitochondrial function and dynamics genes after biliopancreatic diversion (BPD), laparoscopic greater curvature plication (LGCP) and laparoscopic adjustable gastric banding (LAGB) bariatric proceduresFunctionPOLGTFAMmtND6SDHACOX4I1mtATP6UCP2SOD1SOD2DynamicsOPA1DRP1FIS1
Genes (9): OPA1, TFAM, FIS1, SOD1, COX4I1, POLG, SOD2, SDHA, UCP2
